Paper: PMC8305936
Source: Rummagene, which extracts columns of genes from supplementary tables. Genes are given as human symbols even where the study used another organism, and not in the table's order.

Column: 12896_2021_704_MOESM3_ESM.xlsx-High_Low_VCD_Day_6-Gene
Caption: High peak VCD CDCLs were found to have peak VCDs of between 11 and 1**3**  Additional file 3. Differentially expressed proteins identified by LC-MS/MS analysis. Full list of differentially expressed proteins identified between high/low peak VCD and extended/normal VCD CDCLs at day 6 and 10 of culture (xls)
Genes (220): SMARCA5, EPRS1, MYO18A, NOC3L, AK3, APMAP, DCXR, DHX15, MCTS1, PPIB, VPS13C, FASTKD4, HACD3, FAM3C, DIS3, RAB10, DHX16, HSDL2, GPX8, NAT10, PARP3, MPST, SMCHD1, VPS33B, CDK6, DHRS7, IDH1, TAGLN2, BZW2, ELOVL7, DKC1, PES1, ACAT1, CAT, ESD, GLOD4, ANXA4, ADA, DHX36, DDX31, GPD2, CNDP2, GMPPA, MCM2, SCP2, MCM5, TTC27, MSH2, GSS, ELP1, PYGL, PFKP, RBM14, FKBP10, MYO6, ACSL1, MSH6, BRIX1, ASNS, IPO4, CDK1, XPO5, NOC2L, MTREX, HUWE1, GLG1, CAD, CTSD, PYGB, PRIM1, PSMA2, HMOX1, PLEC, IDH3A, RPL10A, SUCLG2, DDX10, HSD17B12, WDR11, FLOT1, SF3B1, ACOT13, POLR1A, TARS1, PTBP1, NOP56, RDH11, DDX54, EMG1, CHD4, NME1, GSTO1, FARSA, TM9SF2, SUN2, LRPPRC, XPO7, SQOR, ATP6V0A1, NEDD4, PGK1, LGALS3, ACAD9, AAAS, ABCD3, SEPTIN9, HEATR3, MDH2, PSMA1, MAN2A1, AOC3, VWA5A, PRKCD, TBPL1, ATP6V1B2, PDIA6, XDH, IGF2BP2, MYBBP1A, ADPRH, POLA1, WDR3, TMEM33, GHITM, NFKB2, TUBGCP3, HSD17B8, SIN3A, PGAM5, PHB1, DNMT1, H4C1, AKR1B1, IPO5, TRMT1L, HADHB, DHODH, GSTM1, MMAB, GPD1L, TRIP13, PRPF8, EML4, USP14, PSMC6, IARS2, PSMC5, RRP12, ACO2, PRMT5, PDCD6IP, CPT2, EPHA2, POLRMT, SF3B3, POLR2B, PUM3, GNL1, ACADS, PGM2, ABCC4, CSE1L, SORD, VRK1, TEAD1, NOP9, EMC1, HMGCS1, ACO1, GCN1, HYOU1, COASY, ECPAS, PTGR3, PDS5A, TRMT1, TLN1, POLD1, AK2, RECQL, PSMD6, QKI, PPP2R5D, DDT, SRI, UBR4, PARP1, HK1, DLAT, NCAPG, HSPD1, CTR9, PC, ACAA2, PSMB8, SEPTIN11, NAA15, ALG11, VPS29, MAPRE3, PDE12, G6PD, TUFM, CBR3, SBNO1, RCC2, MYOF, SPTBN1, KIF5B, PDIA3, ACSF2, SMC4, CCT2, NCAPD2, PRPF6, ECI2, RNPEP, FAH, PDCD11, SEPSECS

Column: 12896_2021_704_MOESM3_ESM.xlsx-High_Low_VCD_Day_10-Gene
Genes (174): PGM2, CCT2, SLC1A5, NSUN2, WFS1, ELAVL1, NIFK, MCM2, MCM3, DPYSL2, SLC16A1, FBP2, NCEH1, GGCX, SPTLC1, EPS8, XPO7, HNRNPL, SH3GL1, UBR4, SLC27A4, ALDH1A1, CTPS2, GPD1L, SEPTIN3, NAGA, CUL2, AOC3, TUBG1, FAR1, SUPT5H, PLPBP, PC, MMP12, MCM6, MATR3, CD14, SLPI, BDH1, HAT1, DNAJC13, MGAT1, ADSS2, SEPSECS, ABCA1, MAP1A, PRPF6, MCM5, MKI67, MT-ND5, CCT5, ANO10, MRPL1, PDE12, SLC25A10, HSD3B1, DHFR, CCAR2, PRMT5, TRMT2A, GET3, FDPS, FLOT1, EPHA2, HNRNPK, MCM4, HSDL1, SMC4, DLST, PCNA, MOGS, ASPNAT, ATP2A2, HNRNPD, TRAF3, SUPT16H, IPO9, MYO18A, CDK1, ITPR1, RTCB, NUP155, SFXN1, HNRNPAB, RPA1, TMTC3, COIL, SACM1L, NCAPD2, FLOT2, PNPLA6, CPT1A, GART, UCHL5, ECPAS, TMEM186, NDUFA9, HSP90AA1, THOP1, EPM2AIP1, PSAT1, IAH1, FMO5, TRIP13, AKAP13, HACD3, NQO1, FAF2, BCAT1, VARS1, RCC2, ACOX1, GPI, GLCE, HSP90AB1, SFXN3, CBR1, SLC25A20, AP1G1, POR, DNAJC25, GNPDA2, VPS13C, BST2, PSMC6, ELOVL5, ALG2, MLYCD, SPTAN1, TOP2A, ABCD1, RALA, PTPN23, ELOVL7, ACAD11, QDPR, ADH1A, ACBD5, TBCA, LRRC8D, ACSF2, HMGB2, CBR4, CNPY2, AGPAT3, ADAM10, SF3B3, ACSL4, FAM120A, PPAT, XDH, PARP3, SMC2, TMEM205, HMOX1, IQGAP1, DHCR7, TYMS, HNRNPUL2, AHSA1, MYO6, NCAPG, HMGN5, BUB3, IPO4, IARS1, SQOR, FUS, ACSL3, ERGIC1, NEK7, PEX16, ACO1, TRABD

Column: 12896_2021_704_MOESM3_ESM.xlsx-Extended_Normal_VCD_Day_6-Gene
Genes (52): AOC3, CTNND1, MYO1C, SRRM2, TRPV2, BOP1, SNX8, GBF1, ERAL1, PICALM, RIOK2, FLNB, SMCHD1, USP14, TCOF1, GSTM1, DNM2, RRP9, TRAP1, NEK7, THBS1, SBNO1, EHD1, ATIC, ABR, PRPF40A, NMT2, PHLDB1, GPD2, MRTO4, ETF1, PXDN, MYO18A, MAN1A2, GPI, HEXB, ZC3H18, SLC33A1, TRMT1, EIF3C, WDR43, AKR1E2, KPNA6, NMT1, EPRS1, INPPL1, CAND1, VWA5A, SUN2, PDCD6, MCM3, FLNC

Column: 12896_2021_704_MOESM3_ESM.xlsx-Extended_Normal_VCD_Day_10-Gene
Genes (97): GPD2, ACAD9, SEPTIN3, CAND1, UGGT1, PXDN, THBS1, TRAP1, PLS3, ABCF2, NAGA, GBF1, EEF2, PKM, DHX30, HUWE1, ACSF2, CORO1C, NEK7, ICAM1, GUSB, ARCN1, COIL, PYGL, MYO6, CTNND1, XPO5, TRMT10C, PFKL, TSLIG3B, IPO9, RPS6KA1, HDLBP, IPO4, HSP90AB1, PICALM, AP2M1, HSDL1, TUBB, TRPV2, MAPK1, TNPO3, DHX29, ACLY, SLPI, SEPTIN9, APP, FLOT1, GOLGB1, MMP12, PRMT5, HSD3B1, KIF5B, BDH1, RAB13, RRAS, DNAJC10, FLNC, ACOT9, FHIP2A, EPM2AIP1, HEXB, DRG1, MYO18A, MRPS9, AOC3, DNM2, SLC2A1, METAP2, DCAKD, IGF2BP2, CAD, MMUT, CLCC1, OXCT1, PCK2, SPAG9, SEC24C, GSTM3, OXSR1, ATP6V1C1, COL12A1, LPL, LAP3, EHD1, SETD3, CCAR2, PHGDH, SLC25A13, GOLIM4, ACO1, PDE12, XPO1, TOP1, USO1, PTGFRN, FN1

Column: 12896_2021_Article_704.nxml--Gene
Caption: We identified 42 proteins which were found to be DE in both experiments (Table **10**)  Proteins which were identified as differentially expressed in both experimentsSBNO1AOC3USP14GPD2MYO18AVWA5AGPIMCM3NEK7SMCHD1TRMT1EPRSSUN2GSTM1HUWE1PYGLPDE12CADACAD9IPO4XPO5PRMT5FLOT1IGF2BP2KIF5BACO1SEPTIN9ACSF2MYO6IPO9HSP90AB1CCAR2COILBDH1HSDL1NAGASEPTIN3EPM2AIP1HSD3B1GAGMMP12SLPI
Genes (41): IGF2BP2, IPO4, EPRS1, BDH1, SUN2, NAGA, TRMT1, KIF5B, GPI, USP14, CAD, HSDL1, HSP90AB1, SBNO1, SMCHD1, IPO9, MMP12, GPD2, COIL, ACSF2, XPO5, SLPI, EPM2AIP1, MYO6, HUWE1, HSD3B1, CCAR2, FLOT1, SEPTIN9, NEK7, GSTM1, ACO1, ACAD9, MCM3, VWA5A, AOC3, MYO18A, SEPTIN3, PRMT5, PYGL, PDE12
